Paper: PMC8529057 (part 1 of 2)
Source: Rummagene, which extracts columns of genes from supplementary tables. Genes are given as human symbols even where the study used another organism, and not in the table's order.

Column: Data_Sheet_3.xlsx-LL-vs-LH_filter_annot-Unnamed_18
Caption: and low altitudes, were sequenced from lung tissues (Supplementary Material 2). After quality filtering, 51,19**3**  Click here for additional data file
Genes (328): ABCC10, ACKR3, ACKR5, ACOT11, ACSL4, ADAM33, ADAMTS2, ADAMTS7, ADGRE1, ADGRL1, ADORA2A, ADRA2A, ADRB1, ADRB2, AEBP1, AGTR1, AHDC1, AHSP, AKR1C8, ALAS2, ALDH9A1, ALS2CL, ANKRD22, ANKRD24, APBB1IP, APLN, APLNR, ARAP3, ARHGAP23, ARHGAP39, ARHGEF17, ARHGEF4, ASPG, AUTS2, BAG3, BAHCC1, BGN, BMAL1, BOC, C1QTNF6, C1QTNF7, CASZ1, CCDC157, CCDC187, CCDC8, CCDC80, CCL21, CCL5, CCND1, CD14, CD163, CD164L2, CD180, CD248, CD300C, CD34, CD36, CD68, CDA, CDKN1C, CELSR2, CFAP46, CFAP74, CHI3L1, CHODL, CIART, CIDEA, CIDEB, CLCA1, CLDN10, CLDN11, CLEC11A, COL14A1, COL15A1, COL1A1, COL1A2, COL21A1, COL27A1, COL3A1, COL5A1, COL8A1, CPT1A, CPT1B, CPXM1, CPZ, CRABP1, CREB5, CSRP2, CYTIP, DACH1, DBP, DCHS1, DIDO1, DIP2A, DLL4, DMTN, DNASE1, DOCK6, DPYSL3, DSE, DST, DTX1, DTX4, DZIP1L, EDN1, EFCC1, EFS, ELAPOR2, ELN, EMID1, EML1, FAM167B, FARP2, FBLN2, FBLN7, FBN1, FBP1, FCER1A, FCN2, FGFRL1, FKBP5, FLT4, FMO1, FMOD, FOXS1, FRZB, FSCN1, FZD8, GASK1B, GATA5, GDPD5, GK, GLRX, GMPR, GPATCH4, GPER1, GPNMB, GPX3, GREM1, GRHL2, HAPLN3, HAVCR2, HBB, HBM, HEY2, HLA-DOB, HLX, HMOX1, HP, HRCT1, HSD11B2, HSPA1L, HSPH1, ICAM3, IDO1, IFFO2, IFNA17, IFRD1, IGF2, IGFBP2, IGFBP5, IL1RAP, IL34, IRX3, ISLR, ITGA7, JPH2, KDM6B, KIAA1671, KIF26A, KMO, KMT2D, LAMP3, LBH, LENG8, LGI4, LILRA6, LOXL3, LPL, LYVE1, MAB21L3, MARCO, MATCAP1, MATN4, MEGF6, MFAP2, MGAT3, MMP11, MMP2, MMP9, MMRN2, MREG, MTCL2, MTSS2, MYCBPAP, MYO10, NALF2, NCF4, NCKAP5L, NCS1, NES, NEURL1B, NHSL3, NKD2, NLRC5, NOS2, NOTCH1, NPHP4, NR3C2, NR4A2, NREP, NTN5, NUPR1, NYNRIN, OAS1, OBSCN, OLFM1, OLFML2B, P2RX7, PAPSS2, PCDH12, PCOLCE, PDGFRL, PER2, PER3, PHEX, PI16, PIK3C2B, PIK3R6, PILRA, PKDCC, PKIB, PLAT, PLEC, PLIN2, PLK2, PLVAP, PON1, PPP1R3C, PRICKLE1, PRKCG, PROM1, RAB40B, RAI1, RBP1, RBP4, RGS18, RGS3, RIPPLY3, RNASE1, RND2, RNF213, S100B, SCNN1A, SDS, SEC14L2, SHANK2, SHANK3, SHF, SHMT1, SHROOM4, SIGLEC14, SIGLEC5, SIK1, SIX5, SLA, SLC11A1, SLC16A13, SLC25A29, SLC25A37, SLC27A1, SLC46A2, SLC60A1, SLCO2A1, SLPI, SMIM10, SMO, SMOC2, SMPDL3A, SNAI2, SNCG, SNX25, SOX12, SOX17, SOX2, SPARC, SPP1, SPRY4, SSC5D, SSTR1, STAC2, STARD9, STEAP4, STXBP1, SULT1E1, TAL1, TBC1D8, TBX2, TCAP, TEF, TGFB3, TGM3, THSD1, TIE1, TM4SF18, TMEM151B, TMEM200B, TMEM213, TMEM37, TMEM8B, TNFRSF25, TNFSF9, TNRC18, TRPV6, TSNARE1, TSPAN7, TUT7, UNC5B, UVSSA, VASN, VIPR1, VMO1, VSIG4, WDR86, ZFHX3, ZNF521, ZNF618, ZNF671

Column: Data_Sheet_3.xlsx-LH-vs-TH_filter_annot-Unnamed_18
Caption: and low altitudes, were sequenced from lung tissues (Supplementary Material 2). After quality filtering, 51,19**3**  Click here for additional data file
Genes (246): ACKR2, ACKR5, ADAM33, ADIRF, ADRA2A, AFAP1L1, AGTR1, AIF1L, ANGPT1, ANKRD22, AOX1, APAF1, APLN, APLNR, ATP6V1G3, BCL2L11, BEX3, BMP4, BOC, BPIFA1, BTG3, C1QTNF6, C3AR1, C4BPA, CALHM6, CBX7, CCDC80, CCL14, CCL5, CCM2L, CCN4, CD14, CD163, CD180, CD248, CD300LG, CD3E, CD96, CDA, CHAD, CHI3L1, CHKA, CHODL, CHST15, CHST2, CLEC11A, CLEC1A, CLEC2D, COL14A1, COL1A1, COL1A2, COL3A1, COL4A2, COL5A2, CPXM1, CPZ, CRISPLD2, CXCL14, CXCL8, DBN1, DBP, DCHS1, DHX58, DMBT1, DOK4, DSE, DTX4, DUSP5, ECSCR, EGFL6, EGR1, EGR2, ELN, ENHO, EVA1B, FAM110D, FAR2, FAS, FCER1A, FGFRL1, FKBP1B, FKBP5, FMO1, FOLR1, FOXS1, FRZB, FSCN1, FZD8, GADD45G, GASK1B, GPD1, GPR84, GREM1, GZMA, GZMH, HAVCR2, HBM, HEY1, HK2, HLX, HMOX1, HOMER3, HSD11B2, HSPA6, HTR1B, ICAM3, ID1, IDO1, IER2, IER5, IFI6, IFRD1, IGF1, IGF2, IL1RAP, IL34, INKA1, ISG15, ISLR, ITIH3, JCHAIN, JPH1, KDR, KIF26A, KIT, KLF15, KLF9, KLRK1, LBH, LDHA, LEF1, LILRA6, LIPG, LPAR3, LPL, LRRC32, LY75, LYVE1, LYZ, MARCO, MATN2, MATN4, MFAP2, MMD, MMP2, MX1, MX2, MYZAP, NAMPT, NDRG4, NES, NFIL3, NKD1, NKD2, NR4A1, NREP, NTN5, NYNRIN, OBSCN, OBSL1, OLFML2B, OSM, OTULINL, PAPSS2, PCDH12, PDXK, PDZK1IP1, PFKFB3, PGC, PHKG1, PHLDA1, PHLDA2, PI16, PIK3C2B, PILRA, PLAT, PLEK2, PON1, PRF1, PRICKLE1, PSCA, PTP4A3, PTPN18, RAB40B, RDH13, RESF1, RIPPLY3, RNASE1, RSAD2, RTN2, RTP4, SAT1, SCARA3, SCGB1A1, SCNN1B, SDC4, SDS, SEC14L2, SH2B2, SHF, SHISA2, SHMT1, SHROOM4, SIGLEC14, SIGLEC5, SLA, SLAMF8, SLC16A13, SLC2A5, SLPI, SMIM10, SMPDL3A, SMTNL2, SOD2, SOX13, SOX17, SOX18, SOX4, SPARC, SSC5D, STC1, STX11, SULT1E1, TAMALIN, TGM3, THSD1, TIMD4, TM4SF18, TMEM44, TNF, TP53I11, TPBG, TREM1, TUBB2B, VIPR1, VMO1, VSIG4, WDR86, WIF1, WNK4, XAF1, XKR8, ZBP1, ZBTB46, ZCCHC3, ZFAND2A

Column: Data_Sheet_3.xlsx-TH-vs-TL_filter_annot-Unnamed_18
Caption: and low altitudes, were sequenced from lung tissues (Supplementary Material 2). After quality filtering, 51,19**3**  Click here for additional data file
Genes (403): ABCA3, ACAD8, ACKR2, ADA2, ADAM8, ADCY3, ADIRF, ADM, AHSP, AK8, AKR1C8, ALAS2, ALDH18A1, ANG, ANGPT4, ANOS1, AOAH, APOA1, APOD, ARID3A, ARRDC4, ARSB, ARSL, ASB9, ASF1B, ASGR2, ASNS, ATOH8, ATP6V1B1, AURKA, AURKB, BAG2, BATF, BHLHA15, BLNK, BMAL1, BPIFA1, C1QA, C1QB, C1QC, C4A, C4BPA, CAPS, CAPSL, CARD11, CARMIL2, CCDC157, CCDC17, CCDC187, CCDC40, CCDC78, CCL14, CCL2, CCN4, CCNF, CCR2, CCR7, CD164L2, CD200R1, CD22, CD48, CD72, CD79A, CD79B, CD84, CDC20, CDC42BPG, CDCA3, CDS1, CDT1, CENPM, CERCAM, CFAP100, CFAP157, CFAP263, CFAP46, CFAP52, CFAP61, CFAP65, CFAP70, CFAP73, CFAP74, CGAS, CHIA, CHST2, CIB2, CIBAR2, CKS2, CNR2, COBL, COL13A1, CPAP, CPXM1, CRABP1, CRACDL, CRELD2, CTPS1, CTSL, CX3CR1, CXADR, CXCL2, CXCR3, CXCR4, CXCR6, CYS1, DAPP1, DCDC2B, DCLK2, DERL3, DHCR7, DHRS9, DHX58, DNAAF11, DNAH11, DNAI2, DNAJA4, DNAJB13, DOC2B, DRC1, DRC12, DRC3, DRC7, DUSP4, DUSP5, DUSP7, EAF2, ECM1, EFEMP1, EGFL6, EGR2, EIF4EBP3, ELL2, ENDOD1, EPHX1, EVA1C, EZH2, F13A1, FAM107A, FAM216B, FANK1, FASN, FAXDC2, FBP1, FCGR2B, FCMR, FCRLA, FIBIN, FICD, FKBP5, FMO2, FMO5, FOXO3, FSCN1, FXYD3, FXYD6, FZD4, GAS6, GASK1A, GCNT1, GIMAP1, GJA1, GLCCI1, GMPR, GNMT, GPC3, GPNMB, GPR183, GPR25, GPX3, GSTM3, GUSB, HAVCR2, HBB, HBM, HMGCS1, HMOX1, HPCAL1, HPSE, HSD11B2, HSD17B2, HTR1B, HVCN1, IGF1, IKZF3, IL18, IL27RA, IL2RG, IL7R, IMPDH1, INSIG1, IRF4, ISG20, ITGB7, ITIH3, JCHAIN, JPH1, KCNA3, KCNE5, KIF18B, KIF1C, KIF22, KIF2C, KIFC1, KLF11, KLF9, KLHDC8A, LAG3, LAGE3, LARP6, LHFPL2, LMAN1, LMNB1, LPAR5, LPXN, LRP3, LRRC32, LRRC56, LRRC71, LRRK2, LY9, LYL1, MAN1A1, MAP4K1, MARCO, MCM3, MEF2C, MKI67, MLF1, MMP19, MMP9, MORN3, MORN5, MSC, MSI2, MTAP, MYCBPAP, MYOC, MZB1, NAT14, NCAPG2, NCF1, NFKBIZ, NFXL1, NME9, NPC1, NR1D1, NR1D2, NR4A3, ODAD1, OLFML2B, OLR1, OSCP1, PAMR1, PAPSS2, PCED1B, PCK2, PCSK6, PER2, PER3, PGAM2, PHGDH, PILRA, PLA2G2D, PLA2G7, PLAC9, PLAT, PLBD1, PLK1, PLTP, PLXNC1, POU2AF1, POU2F2, PPIF, PPL, PRAM1, PRC1, PRDM1, PRDX4, PRKCG, PRR15L, PRSS12, PRTFDC1, PSAT1, PSCA, PTHLH, PTP4A3, PTPRCAP, PTPRU, PYCR1, RAB36, RACGAP1, RASGRP1, RASGRP3, REL, RGS1, RHOH, RNASE4, RPIA, RPS21, RRM2, SAMD12, SAMHD1, SAXO4, SCG5, SCGB3A1, SCNN1A, SCNN1B, SEC24A, SECTM1, SEMA4A, SERPINE2, SERPINI1, SETDB2, SGCA, SGK1, SGPL1, SH3PXD2B, SHMT1, SIGLEC1, SIGLEC14, SLAMF1, SLAMF6, SLC19A2, SLC29A4, SLC2A6, SLC38A5, SLCO2A1, SMIM10, SMIM5, SNCG, SNTN, SOAT1, SOCS1, SOCS3, SOX2, SOX7, SPAG6, SPATS2, SPIB, SPON1, SPP1, SPTBN2, ST6GALNAC4, STEAP4, STK17B, SULT1E1, SUSD3, SYK, SYNPO, SYVN1, TACC3, TBKBP1, TEF, TEKT1, TEKT2, TENT5A, TENT5C, TF, TFRC, THYN1, TIGIT, TIMD4, TLCD2, TLN2, TLR2, TLR3, TMC8, TMEM35B, TMEM45B, TNFAIP8, TNFRSF13B, TNFRSF13C, TNFRSF17, TNFRSF8, TOGARAM2, TOP2A, TPX2, TRAF1, TRAM2, TRNP1, TSPAN33, TTLL9, TUBB2B, TXNDC11, TXNDC5, UBE2C, UBXN10, UBXN11, UGCG, UHRF1, USP2, VCAN, VILL, VSIG2, VSIG4, VWA3A, WDR38, XCL1, XDH, ZBTB16, ZC3H12D, ZDHHC1, ZHX3

Column: Data_Sheet_3.xlsx-TL-vs-LL_filter_annot-Unnamed_18
Caption: and low altitudes, were sequenced from lung tissues (Supplementary Material 2). After quality filtering, 51,19**3**  Click here for additional data file
Genes (559): ABCA3, ABLIM3, ACAD8, ACAP1, ADA2, ADAM28, ADAM33, ADAM8, ADAMTS8, ADAT3, ADGRE3, ADGRG1, ADGRG5, ADM, ADORA2A, AFAP1L1, AGAP2, AGER, AGR2, AGT, AHNAK, AKNA, AKR1C1, AKR1C8, ALDH18A1, ALDOC, ALG13, ALOX5, ALOX5AP, ANGPT2, ANKRD29, AOAH, AOX1, APOA1, APOD, AQP5, ARHGEF28, ARID3A, ARL4C, ARL4D, ARRDC4, ARSB, ARSL, ASB9, ASF1B, ASNS, ATP6V1B1, ATP6V1C2, B4GALT3, BACE2, BATF, BCL3, BEX1, BEX3, BHLHA15, BHLHE40, BIRC3, BLNK, BTC, C1QA, C1QB, C1QC, C4A, C4BPA, CARD10, CARD11, CARMIL2, CASP3, CBX3, CCDC80, CCL14, CCL2, CCNB1, CCR10, CCR2, CCR7, CD164L2, CD22, CD248, CD302, CD37, CD5, CD72, CD79A, CD79B, CDC20, CDC42BPG, CDT1, CENPM, CERCAM, CFAP73, CHAD, CHIA, CIB2, CIDEA, CIDEB, CIDEC, CIITA, CLCA1, CLEC11A, CLIC3, CLIC5, CMKLR1, COL13A1, COL1A1, COL1A2, COL3A1, COL6A5, COL8A1, CORO1A, CPPED1, CPT1A, CPXM1, CPZ, CRABP1, CRACDL, CRELD2, CRISP3, CRLF1, CRYAB, CSF2RA, CSRNP1, CTSC, CTSL, CXADR, CXCL1, CXCL2, CXCL8, CXCR4, CXCR6, CYBB, CYS1, DAPP1, DCDC2B, DDO, DDX11, DENND1C, DERL3, DHCR7, DHRSX, DMXL2, DNAI2, DNAJB1, DOC2B, DOCK9, DRC1, DTX1, DUSP4, DUSP5, EAF2, EDEM1, EGLN3, EGR1, EIF4EBP3, ELL2, EMID1, ENDOD1, ERN1, ESD, EVPL, EXOC3L4, EZH2, F13A1, FAM107A, FAM110C, FAM131C, FAM149A, FAM167B, FAM221A, FARP1, FAS, FASN, FAXDC2, FBP1, FBXL19, FCGBP, FCGR1A, FCGR2B, FCHO1, FCMR, FCN1, FCRLA, FIBIN, FICD, FKBP5, FMNL2, FMO2, FOXRED2, FTH1, FUT2, FXYD3, FXYD5, FXYD6, FZD8, G0S2, GASK1A, GCNT1, GFPT1, GIMAP1, GINS1, GJA1, GMPR, GNMT, GPC3, GPER1, GPIHBP1, GPNMB, GPR132, GPR146, GPR183, GPR25, GPR84, GPX3, GSTA4, GSTM3, GUCY1A1, GUSB, HAVCR2, HEATR5B, HES2, HIF1A, HK3, HLTF, HLX, HMGA1, HMGCS1, HMOX1, HOPX, HPSE, HSF2BP, HSP90B1, HSPA13, HSPA6, HSPB8, HVCN1, ID1, IER2, IER5L, IGF1, IKBKE, IKZF3, IL18, IL1A, IL1B, IL27RA, IL3RA, IL7R, IMPDH1, IRF4, ISG20, ITGA9, ITGAE, ITGB7, IYD, JAML, JCHAIN, KCNA3, KCNE3, KCNE5, KCNH2, KIF18B, KIF1C, KIF2C, KIFC1, KLC3, KLF11, LAG3, LARP6, LAT, LDB2, LEPROT, LGI3, LHFPL2, LIPG, LMAN1, LPAR5, LRRK2, LSS, LST1, LTB, LTB4R2, LYZ, MAGIX, MAN1A1, MAP3K8, MAP4K1, MAPT, MARCO, MCM2, MCM3, MCM4, MEF2C, MKI67, MMP14, MMP19, MMP9, MNMIP1, MORN3, MRPL36, MSC, MSI2, MUTYH, MYBL2, MYBPC2, MYO5A, MYOC, MZB1, NAALADL1, NCF1, NDRG2, NEIL1, NEK2, NEURL1, NFIL3, NFKB2, NFKBIA, NFKBIE, NFKBIZ, NINJ1, NOXO1, NR1D1, NR4A2, NR4A3, NRGN, OGT, OLFM1, OLFML2B, OSM, PALM, PAMR1, PAPSS2, PARVB, PCED1B, PCK2, PCLAF, PCYOX1L, PDCD1LG2, PDE1B, PEMT, PFKFB3, PGAM2, PGLYRP1, PHGDH, PHLDA3, PIGR, PIK3CG, PIK3R5, PIK3R6, PILRA, PKIB, PLA2G2D, PLAC8, PLAC9, PLBD1, PLIN2, PLK3, PLPPR3, PLTP, PLVAP, PLXNC1, PNN, POLR2I, POU2AF1, POU2F2, PPIF, PRAM1, PRC1, PRDM1, PRDX4, PRDX6, PRELP, PRRG2, PRRX2, PRSS12, PSAT1, PSCA, PTHLH, PTPN18, PTPRU, PUSL1, PXYLP1, PYCR1, PYGB, RAB37, RAB42, RALGDS, RAMP1, RAP1GAP, RASAL3, RASGRP1, RASGRP3, RASSF2, RCAN1, RDH13, REL, RELB, RGS1, RHOH, RND1, RNF128, RNF39, RPS21, RRM2, RRP7A, RTN2, RTN4RL1, RUNX1, RUNX3, S100A12, S100A13, S100A2, S100A8, S1PR2, SAMHD1, SAP25, SAXO4, SBNO2, SC5D, SCGB3A1, SCGB3A2, SCNN1A, SDF2L1, SEC11C, SEC24A, SEC24D, SEMA3C, SEMA4A, SERPINB6, SERPINE2, SERPINI1, SFMBT2, SGCA, SGPL1, SH2D1B, SH3PXD2B, SHISA4, SHMT1, SIGLEC1, SIGLEC5, SIK1, SIRPA, SLAMF1, SLAMF6, SLAMF8, SLC11A1, SLC11A2, SLC16A3, SLC17A9, SLC25A19, SLC25A20, SLC2A1, SLC2A3, SLC2A5, SLC2A6, SLC38A5, SLC39A14, SLC46A2, SLC7A5, SLCO2A1, SMIM10, SMIM5, SMPDL3B, SNTN, SOCS1, SOCS3, SOD2, SOD3, SOX7, SPATS2, SPC24, SPIB, SPON1, SPP1, SPSB1, SRGN, SSTR1, ST6GALNAC2, ST8SIA5, STAC2, STAMBPL1, STEAP4, STK26, STXBP1, SULT1E1, SUSD3, SVBP, SYNPO, SYVN1, TBC1D10C, TBC1D30, TBC1D8, TBKBP1, TEF, TENT5C, TF, TFRC, TGFB3, THBS1, THYN1, TIGIT, TIMD4, TIMP1, TLR2, TM4SF18, TMCC3, TMEM120B, TMEM151B, TMEM204, TMEM213, TMEM237, TMEM250, TMEM263, TMEM35B, TMOD1, TNF, TNFAIP3, TNFAIP6, TNFAIP8, TNFRSF13B, TNFRSF13C, TNFRSF17, TNFRSF6B, TNFRSF8, TNFSF9, TONSL, TOP2A, TOX, TP53INP2, TPCN1, TPX2, TRAF1, TRAF3, TRAM2, TRNP1, TSPAN6, TSPAN7, TTC39C, TTC9, TXNDC11, TXNDC5, UBE2C, UGCG, UHRF1, UST, VASH1, VASN, VCAM1, VCAN, VDR, VSIG4, WDFY4, WDR93, WFS1, ZBTB16, ZC3H12A, ZC3H12D, ZDHHC23, ZFAND2A, ZFPM1

Column: Data_Sheet_1.docx-0-Genes
Caption: The primers used here were designed using Primer 5.0 software and are listed in **Supplementary Tables 1**  Click here for additional data file
Genes (9): C1QB, CCL5, CD163, COL1A1, COL3A1, CXCR4, HBB, IFI6, SLPI

Column: Data_Sheet_6.xlsx-Sheet1-Unnamed_1
Caption: and we identified 273 significant DEmRNAs involved in hypoxia adaptation among the four groups (**Supplementary Material 6**)  Click here for additional data file
Genes (270): ACAD8, ACOT11, ACSL4, ADAM28, ADAM8, ADM, AFAP1L1, AHNAK, AHNAK2, AHRR, AKAP6, ALAS2, ALDH9A1, ALDOC, ANG, ANGPT4, ANK2, AOX1, APLN, ARL4C, ASF1B, AURKA, B3GNT4, BACE2, BAG2, BHLHE40, CA11, CCL14, CCL2, CCL20, CCN5, CCND1, CCR2, CCR3, CD163, CD28, CD300C, CD36, CD69, CD72, CD79A, CD84, CDA, CDC20, CDC6, CDKN1C, CERCAM, CERS6, CHKA, CIDEB, CLIC5, CMYA5, CNR2, CNTN1, COL11A1, COL2A1, COL4A2, COL7A1, CORIN, CORO1A, CP, CPNE4, CREB5, CSF2RA, CSF3, CSRP2, CTHRC1, CTSC, CX3CR1, CXCL1, CXCL13, CXCL2, CXCR4, CYP27A1, DHCR7, DIDO1, DNAJB1, DNAJC27, DSE, DST, DUSP4, EDN1, EFEMP1, EGLN3, EGR1, EGR2, EGR3, ELL2, EPHX1, ESR1, FBLN2, FCGR1A, FCGR2B, FMO5, FOXC1, FOXO3, FTH1, GASK1B, GFPT1, GJA1, GLRX, GPR146, GREM1, GUSB, HEY1, HIF1A, HIF3A, HMOX1, HPCAL1, HSP90B1, HSPH1, ICAM3, ID1, IFRD1, IGFBP2, IGFBP5, IL1A, IL1RAP, IL21R, IL27RA, IL6, INHBA, INPP4B, IRF4, ISG20, ITGA10, ITGA7, ITGB7, KDM6B, KDR, KLF9, KMO, KRT15, LARP6, LBP, LDHA, LEPR, LILRA6, LMAN1, LPAR3, LPAR5, LRP2BP, LSS, LYVE1, LYZ, MAP3K8, MAPT, MARCO, MCM2, MCM4, MEF2C, MGAT3, MKI67, MMP12, MMP14, MMP16, MMP19, MMP2, MOCOS, MX2, MYLK3, NAMPT, NCAPG, NCF1, NDRG2, NES, NFIL3, NFKBIA, NFKBIE, NPC1, NR3C2, NR4A1, NR4A2, NRAP, NTRK2, OBSCN, OBSL1, OGT, OSBPL10, PARVB, PCDH10, PDGFRL, PDXK, PDZK1IP1, PER2, PFKFB3, PHKG1, PHLDA1, PKIB, PLAC8, PLAG1, PLEC, PLEK2, PLIN2, PLK2, PLOD2, PPIF, PPP1R3C, PRDX6, PRICKLE1, PRRX1, PTPRZ1, PYCR1, RAB6B, RAD54L, RALGDS, RASGRF1, RGS1, RGS3, RNASE4, RNF213, RUNX1, RUNX1T1, RUNX2, RUNX3, RYR1, S100A2, SAMSN1, SAT1, SCN5A, SCNN1B, SDC4, SDF2L1, SGK1, SH2B2, SIGLEC1, SLC16A3, SLC25A29, SLC29A4, SLC2A1, SLC2A11, SLC2A5, SLC39A14, SLC4A4, SLCO2A1, SLCO4A1, SMPDL3A, SNAPC1, SOD2, SOX9, SPDEF, SPON1, SPP1, STC1, STK17B, SYNPO, TBC1D8, TFRC, TGFB3, THBS1, THSD4, TIMP1, TLR5, TMEFF2, TMEM8B, TNF, TNFAIP3, TNFRSF11B, TNFSF15, TOX, TREM1, TUB, TXNDC5, UNC5B, USP2, VCAM1, VCAN, WFS1, WNT5A, ZKSCAN4

Column: Data_Sheet_5.xlsx-LL-vs-LH-Unnamed_6
Caption: DEmiRNAs (365 functionally annotated miRNAs, 989 known miRNAs and 276 novel miRNAs) were analyzed (**Supplementary Materials 5**)  Click here for additional data file
Genes (452): ACACB, ACKR5, ACOT11, ACSL4, ADAM12, ADAM33, ADAMTS13, ADAMTS17, ADAMTS2, ADAMTS6, ADAMTS7, ADGRB1, ADGRB2, ADGRE1, ADGRF4, ADGRL1, ADIG, ADORA2A, AEBP1, AGBL4, AGTR1, AHDC1, AHRR, AKAP6, ALDH9A1, ALOX15, ANK2, ANKRD24, ANKRD55, ANXA13, APCDD1L, APLN, APLNR, APOF, APOLD1, ARHGAP39, ARHGEF4, ATP6V0A4, B3GALT5, BAHCC1, BCL11A, BMAL1, BNC2, BOC, C6, CA7, CACNA1E, CADPS, CALML5, CAMKV, CAND2, CAPN6, CASZ1, CCDC13, CCDC157, CCDC187, CCDC194, CCKAR, CCL5, CCN6, CCND1, CD109, CD163, CD207, CD248, CD34, CD36, CDKN1C, CDON, CFAP46, CHI3L1, CHI3L2, CHODL, CLEC17A, CLEC18C, CLMN, CNGA3, CNMD, CNNM2, COL11A1, COL14A1, COL1A1, COL1A2, COL21A1, COL27A1, COL3A1, COL8A1, COL9A1, CP, CPT1A, CREB5, CRHR1, CUX2, CYTIP, DACH1, DIDO1, DIP2A, DLGAP1, DMTN, DNASE1, DNHD1, DOCK6, DPP10, DPYSL3, DSE, DST, DTX4, DZIP1L, EDIL3, EFCC1, EFR3B, EFS, ELAPOR2, ELN, EMID1, EMILIN3, EML1, EPHA3, EPHA4, EPHB2, EPM2AIP1, ESM1, ESR1, EXTL1, FAM124A, FAM13C, FAM167B, FAM171A2, FAM180A, FAM180B, FARP2, FAT2, FAT3, FAT4, FBP1, FGF18, FIGNL2, FKBP5, FLT4, FMN1, FMO1, FMOD, FOXS1, FRAS1, FREM2, FSCN1, GABRG1, GALNT16, GALNT17, GASK1B, GCNT3, GDF10, GDPD5, GJB2, GJC2, GK, GLRX, GMPR, GNAO1, GPATCH4, GPC6, GPER1, GPNMB, GPR160, GPR17, GREM1, GRHL2, GRIFIN, GRM2, HAPLN3, HAS3, HAVCR2, HCN3, HDAC9, HEY2, HIC2, HLA-DOB, HNF4A, HOXA3, HOXB3, HSPH1, IFFO2, IGF2, IGFBP5, IGSF9B, IL10, IL17REL, IL1RAP, IL34, INSC, ITGA7, ITGBL1, JPH2, KANK4, KBTBD11, KCNA1, KCNA6, KCNB1, KCND3, KCNJ16, KCNMB2, KCP, KCTD7, KDM6B, KIAA1671, KIF1A, KIF26A, KIF26B, KMT2D, KNDC1, KRABD3, KRT6A, LAMP3, LBH, LCN15, LDB3, LENG8, LGR4, LIF, LILRA6, LMTK1, LRRC17, LRRC37B, LRRC43, LRRTM2, LVRN, LYPD6, LYVE1, LZTS1, MAB21L3, MAML3, MATCAP1, MATN4, MDFI, MEGF6, MELTF, MEX3B, MGAT3, MIA, MMP11, MMP16, MMP24, MMRN2, MPP2, MPPED1, MREG, MS4A2, MTCL2, MTHFSD, MTSS2, MYLK3, NALF2, NAV2, NCF4, NCKAP5L, NEURL1B, NGFR, NHSL2, NHSL3, NLRC5, NOS2, NOTCH1, NPHP4, NPTX2, NR3C2, NREP, NRSN1, NTRK2, NTRK3, NYNRIN, OBSCN, OLFM1, OMD, OTX1, P2RX7, PADI3, PADI4, PAPSS2, PAX5, PCDH17, PDK4, PDZK1IP1, PER2, PER3, PHEX, PIEZO2, PIK3C2B, PILRA, PKDCC, PKHD1, PKIB, PLAT, PLEC, PLEKHB1, PLIN2, PLK2, PLVAP, PON1, PPARGC1B, PPP1R3G, PRICKLE1, PRND, PROM1, PROX1, PRR19, PRRT2, PRRX1, PRUNE2, PSD2, PTK6, PTX4, QRFPR, RAI1, RBP4, RCOR2, RGS18, RGS3, RILP, RIPPLY3, RND2, RNF150, RNF220, ROR2, S100B, S1PR3, SACK1F, SAMD11, SAMSN1, SCGN, SCN2B, SCNN1A, SCUBE3, SDK1, SDS, SEC14L2, SEMA6C, SERTM1, SHANK2, SHANK3, SHMT1, SHROOM4, SIGLEC14, SIGLEC5, SIK1, SIX5, SLA, SLC10A6, SLC11A1, SLC14A1, SLC25A29, SLC25A34, SLC25A37, SLC26A1, SLC27A1, SLC35D3, SLC44A5, SLC4A1, SLC4A11, SLC52A3, SLC60A1, SLC7A2, SLC9A5, SLCO1A2, SLFNL1, SMIM10, SMO, SMPD3, SMPDL3A, SNX25, SORCS3, SOSTDC1, SOWAHC, SOX10, SOX12, SOX17, SOX9, SP7, SPARC, SPRY4, SPTBN4, SRGAP3, SSC5D, SSTR1, ST6GAL2, STAC, STAC2, STARD9, STON1, STOX2, STXBP1, SULT1E1, SUSD5, SYCE1, SYT2, TAL1, TAS1R3, TBC1D8, TBX2, TCAP, TEF, TENM4, TGFB3, TGM1, THSD1, THSD4, TIMP4, TLR5, TMCC2, TMEM151B, TMEM200B, TMEM213, TMEM35A, TMEM37, TMEM8B, TMPPE, TMPRSS9, TNFSF9, TNS4, TRIM55, TRMT44, TRPV6, TSHR, TSNARE1, TSPAN7, TSPOAP1, TTLL10, TTLL8, TUT7, TVP23A, UNC5B, UNC5C, UNC93A, USP35, UTS2R, UVSSA, VANGL2, VAT1L, VIPR1, VIT, VSIG4, WDR86, WDR97, WNK2, WNT2, WSCD2, XRRA1, ZBTB37, ZFHX3, ZNF469, ZNF521, ZNF618, ZNF671
